Paper: PMC7113190
Source: Rummagene, which extracts columns of genes from supplementary tables. Genes are given as human symbols even where the study used another organism, and not in the table's order.

Column: 41379_2019_427_MOESM12_ESM.docx-0-Gene
Caption: report (https://www.ncbi.nlm.nih.gov/clinvar), and among those observed in human cancers (Fig. 3 and Supplementary Table **2**)  Supplementary Table 2
Genes (9): PRSS1, BLM, RET, BRCA2, NBN, MLH1, APC, BRIP1, PALB2

Column: 41379_2019_427_MOESM13_ESM.docx-0-Gene_A
Caption: RNA fusion gene analyses detected several gene fusion types. The fusion variant of ETV6- NTRK**3**  Supplementary Table 3
Genes (9): NTRK3, KMT2A, NUP214, ABL1, QKI, NTRK2, ETV6, LPP, BRAF

Column: 41379_2019_427_MOESM13_ESM.docx-0-Gene_B
Caption: RNA fusion gene analyses detected several gene fusion types. The fusion variant of ETV6- NTRK**3**  Supplementary Table 3
Genes (8): PDS5A, KMT2A, NTRK2, NTRK3, ABL1, MKRN1, PAX5, ETV6
